Gene lists read by software from the paper's tables and supplementary files (Rummagene). Names were converted to human gene symbols, whatever the organism studied; row order is not kept.

Genes (124): ABL1, ANAPC1, ANAPC10, ANAPC11, ANAPC13, ANAPC2, ANAPC4, ANAPC5, ANAPC7, ATM, ATR, BUB1, BUB1B, BUB3, CCNA1, CCNA2, CCNB1, CCNB2, CCNB3, CCND1, CCND2, CCND3, CCNE1, CCNE2, CCNH, CDC14A, CDC14B, CDC16, CDC20, CDC23, CDC25A, CDC25B, CDC25C, CDC26, CDC27, CDC45, CDC6, CDC7, CDK1, CDK2, CDK4, CDK6, CDK7, CDKN1A, CDKN1B, CDKN1C, CDKN2A, CDKN2B, CDKN2C, CDKN2D, CHEK1, CHEK2, CREBBP, CUL1, DBF4, E2F1, E2F2, E2F3, E2F4, E2F5, EP300, ESPL1, FZR1, GADD45A, GADD45B, GADD45G, GSK3B, HDAC1, HDAC2, MAD1L1, MAD2L1, MAD2L2, MCM2, MCM3, MCM4, MCM5, MCM6, MCM7, MDM2, MYC, ORC1, ORC2, ORC3, ORC4, ORC5, ORC6, PCNA, PKMYT1, PLK1, PRKDC, PTTG1, PTTG2, RAD21, RB1, RBL1, RBL2, RBX1, SFN, SKP1, SKP2, SMAD2, SMAD3, SMAD4, SMC1A, SMC1B, SMC3, STAG1, STAG2, TFDP1, TFDP2, TGFB1, TGFB2, TGFB3, TP53, TTK, WEE1, WEE2, YWHAB, YWHAE, YWHAG, YWHAH, YWHAQ, YWHAZ, ZBTB17
Column: mmc2.xlsx-Cell_cycle-Unnamed_0
Caption: was the ribosomal pathway, followed by the cell cycle and TGF-β signaling (Figure S5E; **Table S1**)  Table S1. Differentially expressed genes from different KEGG pathway analyses (cell cycle, adherens junctions, tight junctions, and ribosome biogenesis) between loser and winner cells in separate and co-culture conditions, related to Figure 5

Genes (71): ACP1, ACTB, ACTG1, ACTN1, ACTN4, AFDN, BAIAP2, CDC42, CDH1, CREBBP, CSNK2A1, CSNK2A2, CSNK2A3, CSNK2B, CTNNA1, CTNNA2, CTNNA3, CTNNB1, CTNND1, EGFR, EP300, ERBB2, FARP2, FER, FGFR1, FYN, IGF1R, INSR, IQGAP1, LEF1, LMO7, MAP3K7, MAPK1, MAPK3, MET, NECTIN1, NECTIN2, NECTIN3, NECTIN4, NLK, PARD3, PTPN1, PTPN6, PTPRB, PTPRF, PTPRJ, PTPRM, RAC1, RAC2, RAC3, RHOA, SMAD3, SMAD4, SNAI1, SNAI2, SORBS1, SRC, SSX2IP, TCF7, TCF7L1, TCF7L2, TGFBR1, TGFBR2, TJP1, VCL, WAS, WASF1, WASF2, WASF3, WASL, YES1
Column: mmc2.xlsx-Adherens_junctions-Unnamed_0

Genes (164): ACTB, ACTG1, ACTN1, ACTN4, ACTR2, ACTR3, ACTR3B, ACTR3C, AFDN, AMOTL1, AMOTL2, ARHGAP17, ARHGEF18, ARHGEF2, CACNA1D, CCND1, CD1A, CD1B, CD1C, CD1D, CD1E, CDC42, CDK4, CFTR, CGN, CGNL1, CLDN1, CLDN10, CLDN14, CLDN15, CLDN16, CLDN17, CLDN18, CLDN19, CLDN2, CLDN20, CLDN22, CLDN23, CLDN24, CLDN25, CLDN3, CLDN4, CLDN5, CLDN6, CLDN7, CLDN8, CLDN9, CRB3, CTTN, DLG1, DLG2, DLG3, EPB41L4B, ERBB2, EZR, F11R, GATA4, HCLS1, HSPA4, IGSF5, ITGB1, JAM2, JAM3, JUN, LLGL1, LLGL2, MAGI1, MAP2K7, MAP3K1, MAP3K5, MAPK10, MAPK8, MAPK9, MARVELD2, MARVELD3, MICALL2, MPDZ, MPP4, MSN, MYH1, MYH10, MYH11, MYH13, MYH14, MYH15, MYH2, MYH3, MYH4, MYH7B, MYH8, MYH9, MYL12A, MYL12B, MYL2, MYL6, MYL6B, MYL9, NEDD4, NEDD4L, NF2, OCLN, PALS1, PARD3, PARD6A, PARD6B, PARD6G, PATJ, PCNA, POPDC1, PPP2CA, PPP2CB, PPP2R1A, PPP2R1B, PPP2R2A, PPP2R2B, PPP2R2C, PPP2R2D, PRKAA1, PRKAA2, PRKAB1, PRKAB2, PRKACA, PRKACB, PRKACG, PRKAG1, PRKAG2, PRKAG3, PRKCE, PRKCI, PRKCZ, RAB13, RAB8A, RAB8B, RAC1, RAP1A, RAP2C, RAPGEF2, RAPGEF6, RDX, RHOA, ROCK1, ROCK2, SRC, STK11, SYMPK, SYNPO, TIAM1, TJAP1, TJP1, TJP2, TJP3, TUBA1A, TUBA1B, TUBA1C, TUBA3C, TUBA3D, TUBA3E, TUBA4A, TUBA8, TUBAL3, VASP, WAS, WHAMM, YBX3
Column: mmc2.xlsx-Tight_junctions-Unnamed_0

Genes (54): MRPL1, MRPL11, MRPL15, MRPL21, MRPL3, MRPL32, MRPL35, MRPS17, MRPS6, RPL10A, RPL12, RPL13, RPL13A, RPL14, RPL15, RPL18A, RPL21, RPL24, RPL26, RPL27A, RPL29, RPL3, RPL31, RPL32, RPL34, RPL35, RPL35A, RPL36, RPL36AL, RPL37, RPL37A, RPL39, RPL4, RPL5, RPL7, RPL7A, RPL8, RPL9, RPS10, RPS11, RPS14, RPS15, RPS18, RPS19, RPS2, RPS24, RPS27A, RPS27L, RPS3A, RPS4X, RPS6, RPS7, RPS9, RPSA2
Column: mmc2.xlsx-Ribosome_biogenesis-Unnamed_0

Genes (67): ACTB, AFP, AJUBA, APC, BBC3, BIRC5, BMP2, BMP4, BMP8B, BMPR1A, BMPR2, CCN2, CCND1, CRB2, CSNK1D, CSNK1E, CTNNA2, CTNNA3, DLG4, DVL1, FGF1, FRMD6, FZD2, FZD3, FZD4, FZD5, FZD6, FZD7, GLI2, ID1, ID2, LIMD1, LLGL1, MYC, PARD3, PARD6A, PATJ, PPP1CC, PPP2CA, PPP2R1A, PPP2R1B, PPP2R2C, PRKCZ, SAV1, SERPINE1, SMAD1, SMAD3, TCF7, TCF7L2, TEAD1, TEAD2, TEAD3, TGFB1, TGFB2, TP73, WNT16, WNT5A, WNT5B, WNT8B, WNT9A, WWC1, YAP1, YWHAB, YWHAE, YWHAG, YWHAH, YWHAZ
Column: mmc3.xlsx-Hippo_signalling_pathway-Unnamed_0
Caption: differentially expressed genes between winner and loser cells upon co-culture (Figures S5F and S5G; **Table S2**)  Table S2. Differentially expressed genes in the Hippo signaling pathway between loser and winner cells in separate and co-culture conditions, related to Figure 5

Paper: PMC8443275
